Paper: PMC7505241
Source: Rummagene, which extracts columns of genes from supplementary tables. Genes are given as human symbols even where the study used another organism, and not in the table's order.

Column: 97320630016539.nxml--Pulmonary_tuberculosis_PTB
Caption: cut off value of 1.5 fold change was used to classify upregulated genes. [17-19] (**Table 2**)  Top 10% Upregulated overlapping genes in PTB, EPTB and SarcoidosisGeneAIM2ANKRD22ATF3BATF2C1QBCARD17CEACAM1EPSTI1FCGR1AFCGR1BGBP1GBP1P1GBP4GBP5GBP6IFI44LIFIT3IFITM3LOC101930164OAS1OAS3P2RY14RSAD2RTP4SERPING1TIMM10
Genes (30): AIM2, ANKRD22, ATF3, BATF2, C1QB, CEACAM1, EPSTI1, ETV7, FBXO6, FCGR1A, GBP1, GBP4, GBP5, GBP6, IFI44, IFI44L, IFI6, IFIT3, IFITM3, MYOF, OAS1, OAS3, P2RY14, RSAD2, RTP4, SCO2, SERPING1, TIMM10, WARS1, XAF1

Column: 97320630016539.nxml--Sarcoidosis
Genes (22): AIM2, ANKRD22, ATF3, BATF2, C1QB, CEACAM1, EPSTI1, FCGR1A, GBP1, GBP4, GBP5, GBP6, IFI44L, IFIT3, IFITM3, OAS1, OAS3, P2RY14, RSAD2, RTP4, SERPING1, TIMM10
